Gene lists read by software from the paper's tables and supplementary files (Rummagene). Names were converted to human gene symbols, whatever the organism studied; row order is not kept.

Genes (15): HSP90AA1, ESR1, JUN, EGFR, CASP3, BCL2, GSK3B, SRC, TNF, MMP9, NFKB1, MAPK3, TP53, PPARG, PTGS2
Column: medi-104-e42347-s001.xlsx-S1-PDB_ID-Targets_for_molecular_docking

Paper: PMC12173311
